Paper: PMC9373898
Source: Rummagene, which extracts columns of genes from supplementary tables. Genes are given as human symbols even where the study used another organism, and not in the table's order.

Column: 42003_2022_3753_MOESM3_ESM.xlsx-ComparisonUPRegLists-Unnamed_3
Caption: 48 hpi PR8-IAV or 72 hpi SARS-CoV-2 infected (Supplementary Fig. 4). Interferon stimulated gene **1**  Supplementary Data 1
Genes (60): AGR2, B2M, BST2, CMPK2, CXCL10, DDX60, DDX60L, EIF2AK2, EPSTI1, GBP1, HERC6, HLA-B, HLA-C, IDO1, IFI16, IFI27, IFI35, IFI44, IFI44L, IFI6, IFIH1, IFIT1, IFIT2, IFIT3, IFITM2, IFITM3, IRF7, IRF9, ISG15, ISG20, LAP3, LY6E, MX1, MX2, NT5C3A, OAS1, OAS2, OAS3, OASL, PARP14, PARP9, PLSCR1, PNPT1, PSMB8, PSMB9, RIGI, RNF213, RSAD2, SAMD9, SAMD9L, SAMHD1, SP100, SP110, STAT1, TNFSF10, TRIM22, TYMP, UBE2L6, WARS1, XAF1

Column: 42003_2022_3753_MOESM3_ESM.xlsx-ComparisonUPRegLists-Unnamed_9
Caption: 48 hpi PR8-IAV or 72 hpi SARS-CoV-2 infected (Supplementary Fig. 4). Interferon stimulated gene **1**  Supplementary Data 1
Genes (104): ADAR, APOBEC3G, APOL1, APOL2, APOL6, BIRC3, C1R, CASP1, CD164, CD47, CFB, CFH, CFLAR, CHMP5, CNP, COXFA4L3, CTSC, CTSS, CXCL11, DHRS7, DNAJA1, DTX3L, DUOX2, DUOXA2, DYNLT1, ETS2, ETV7, FBXO6, FGFBP1, GBP3, GBP4, GLRX, GMPR, H2AC6, H2BC5, H3-3B, HELZ2, HERC5, HES4, HLA-A, HLA-E, HLA-F, IER2, IFIT5, IFITM1, IL1RN, IRF1, ITM2B, JUNB, KLK10, LAMP3, LGALS3BP, LGALS9, MDK, MYD88, MYL12A, N4BP1, NCOA7, NMI, NUB1, OPTN, PARP12, PCGF5, PHF11, PLAAT2, PLAAT4, PLAUR, PML, PPM1K, PSMA4, PSME1, PSME2, RBCK1, RNF114, RTP4, S100P, SCARB2, SECTM1, SERPING1, SHFL, SHISA5, SLC15A3, SLC25A28, SLFN5, SNX6, SPATS2L, STAT2, TACSTD2, TAP1, TAP2, TENT5A, TGM1, TLR3, TMEM50A, TNFSF13B, TRIM14, TRIM38, TRIM5, TRIM69, TXNIP, UNC93B1, USP18, XRN1, ZNFX1

Column: 42003_2022_3753_MOESM3_ESM.xlsx-ComparisonUPRegLists-Unnamed_12
Caption: 48 hpi PR8-IAV or 72 hpi SARS-CoV-2 infected (Supplementary Fig. 4). Interferon stimulated gene **1**  Supplementary Data 1
Genes (102): AGTRAP, APOD, AQP5, ARLN, ATP1B1, ATP6V0B, AVPI1, B4GALT1, BCL2A1, BTN3A2, C1orf116, C3, C6orf62, CAPG, CCL20, CD55, CD74, CD81, CEACAM1, CEACAM5, CIRSR, CLDN4, CLDN7, CLTB, CST3, CSTB, CTSL, CXCL16, CXCL17, DDIT4, DEFB1, DHRS9, DHX58, ELF3, FUCA2, FXYD3, FXYD5, G0S2, GDF15, GPRC5A, GRN, H1-0, H2AC25, HLA-DRA, HLA-DRB1, HSBP1, HSH2D, HSP90B1, IGFBP6, JPT1, KRT23, KRT6B, KRT7, LAMA3, LCN2, LMO7, LRPAP1, LSR, MMP28, MSMO1, MUC1, MUC4, NECTIN2, NFKBIA, NUPR1, PARP10, PDIA3, PDIA6, PDZK1IP1, PLAC8, POLR2K, PPIB, PPIC, PRSS22, PSCA, RABAC1, RND3, S100A6, SAA1, SAA2, SACK1A, SAP18, SCO2, SDCBP2, SERPINE1, SLC16A3, SLC6A14, SLPI, SMIM26, SOD2, STOM, SUMO2, TAPBP, TFPI2, TIMP1, TMBIM6, TMSB10, TP53I3, UBC, UPP1, VAMP5, ZG16B

Column: 42003_2022_3753_MOESM3_ESM.xlsx-ComparisonUPRegLists-Unnamed_15
Caption: 48 hpi PR8-IAV or 72 hpi SARS-CoV-2 infected (Supplementary Fig. 4). Interferon stimulated gene **1**  Supplementary Data 1
Genes (5): F3, IGFBP3, MT1E, PGAM1, SAT1

Column: 42003_2022_3753_MOESM3_ESM.xlsx-ComparisonUPRegLists-Unnamed_21
Caption: 48 hpi PR8-IAV or 72 hpi SARS-CoV-2 infected (Supplementary Fig. 4). Interferon stimulated gene **1**  Supplementary Data 1
Genes (30): BLZF1, C1S, CASP4, CCNA1, CD24, CP, CXCL13, DECR1, GBP6, GPBP1, LDHA, LGMN, MCUB, MMP1, MMP10, MXD1, NT5E, PHACTR4, PPA1, PSMA3, RAB11FIP1, RABGAP1L, RARRES1, SERPINB3, SOCS1, STARD4, TGM2, TMEM140, TRIM21, TRIM25

Column: 42003_2022_3753_MOESM3_ESM.xlsx-ComparisonUPRegLists-Unnamed_24
Caption: 48 hpi PR8-IAV or 72 hpi SARS-CoV-2 infected (Supplementary Fig. 4). Interferon stimulated gene **1**  Supplementary Data 1
Genes (47): ACTB, ANXA3, APOBEC3A, AREG, ATP6V1G1, BUD31, CALR, CARD16, CEBPD, CLCA4, CLEC2B, CLIC1, CTSD, CTSH, DDIT3, DRAP1, EFHD2, H1-2, ID1, IGFBP7, KLF6, KRT8, LYPD2, MARCKSL1, MRPL27, MRPS18C, MT2A, MUC13, MYDGF, MYL12B, NICOL1, NOP10, PHLDA1, PHLDA2, POMP, PSMA5, PSMB2, PTTG1IP, RBX1, RPS27L, S100A10, SLC3A2, SPRR3, SUB1, TINAGL1, TMEM179B, TNFRSF12A

Column: 42003_2022_3753_MOESM3_ESM.xlsx-ComparisonUPRegLists-Unnamed_27
Caption: 48 hpi PR8-IAV or 72 hpi SARS-CoV-2 infected (Supplementary Fig. 4). Interferon stimulated gene **1**  Supplementary Data 1
Genes (156): ADAM15, ADAM28, ADGRF1, ADRB2, AGRN, ANGPTL4, ANXA1, ATP10B, B3GNT6, B3GNT7, B4GALT5, BAK1, BIK, BLVRB, BNIP3, BTG1, BTG3, BTN3A1, C19orf33, C1GALT1C1, CBR3, CCL5, CCND3, CD38, CD40, CDC42EP5, CEACAM6, CKB, CLDN10, CSF3, CST6, CSTA, CX3CL1, CXCL3, CXCL5, CXCL8, DAPP1, DEFB4A, DHRS1, ELF1, EPS8L1, ERO1A, FERMT1, FKBP11, FOS, FSTL3, GCNT3, GLUL, GOLM1, GSDMD, GTF2B, H2AJ, H2BC11, H2BC21, H2BC4, H4C8, HK2, HLA-DPA1, HLA-DRB5, HMGB3, HMGN2, HPGD, IL20RB, IRAK3, KLF5, KRT14, KRT16, KRT6A, KYNU, LAG3, LAMC2, LARP7, LGALS3, LPAR6, LRG1, LY6D, MAL2, MED24, MESD, MMP9, MOV10, MRPL42, MSMB, MT1M, MUC15, MUC5B, NCCRP1, NCK1, NDUFA9, NUCB2, OGFR, PDPN, PI3, PITX1, PLXNB2, PRSS8, RAB25, RAB27B, RAB8A, RAET1G, RBM43, RCAN1, RDH10, RHCG, RHOF, RNASE1, S100A12, S100A14, S100A8, SCNN1A, SDR16C5, SEC11C, SERPINB1, SERPINB2, SERPINB4, SH3KBP1, SIL1, SLC26A4, SLC39A8, SLC44A4, SMIM22, SPRR1B, SPRR2A, SPRR2D, SPRR2F, SQOR, SRD5A3, SRGN, SRPX2, SSR4, ST14, STEAP4, STING1, TCIM, TCN1, TINF2, TLR2, TMBIM1, TMBIM4, TMEM59, TMEM92, TNFAIP2, TNFAIP8, TNIP1, TNIP3, TOR1B, TRANK1, TREM1, TRIM16, TSPAN1, TSPAN13, UBA6, UBA7, VSIG2, WFDC2, XBP1

Column: 42003_2022_3753_MOESM3_ESM.xlsx-ComparisonUPRegLists-Unnamed_33
Caption: 48 hpi PR8-IAV or 72 hpi SARS-CoV-2 infected (Supplementary Fig. 4). Interferon stimulated gene **1**  Supplementary Data 1
Genes (34): ADM, ANKIB1, AQP3, CBR1, COL1A1, CTSK, CXCL14, DCN, ENDOD1, EPGN, FMR1, FST, FYB1, FYTTD1, GNB4, JUN, LAPTM4A, MIER1, MMP13, MYCBP2, N4BP2L2, PMAIP1, PTHLH, RPL36A, SMARCA5, SMCHD1, SMIM14, SP140L, THEMIS2, TMEM123, TNFAIP6, TOP1, USP15, ZC3HAV1

Column: 42003_2022_3753_MOESM3_ESM.xlsx-ComparisonDownRegLists-Unnamed_7
Caption: 48 hpi PR8-IAV or 72 hpi SARS-CoV-2 infected (Supplementary Fig. 4). Interferon stimulated gene **1**  Supplementary Data 1
Genes (33): EEF1A1, EEF1B2, EEF2, EIF3L, FTL, GPX4, H4C3, HDLBP, NDUFAF8, RPL10, RPL10A, RPL13, RPL18, RPL18A, RPL3, RPL32, RPL6, RPL7A, RPL8, RPLP1, RPS14, RPS15A, RPS16, RPS18, RPS21, RPS28, RPS3, RPS3A, RPS4X, RPS5, RPS6, RPS9, RPSA

Column: 42003_2022_3753_MOESM3_ESM.xlsx-ComparisonDownRegLists-Unnamed_10
Caption: 48 hpi PR8-IAV or 72 hpi SARS-CoV-2 infected (Supplementary Fig. 4). Interferon stimulated gene **1**  Supplementary Data 1
Genes (82): AHNAK, AHNAK2, ATP1B3, CD44, CXCL14, CYP2B6, DAPL1, DSC3, DSP, EIF1, EIF3E, EIF3F, EIF3K, EIF4B, FN1, GPNMB, H3-3A, HNRNPA1, IMPDH2, KRT10, KRT5, MT-ATP6, MT-CO1, MT-CO3, MT-CYB, MT-ND4, NACA, NAP1L1, PABPC1, PRKDC, PTMS, RACK1, RBM3, RPL11, RPL12, RPL13A, RPL14, RPL15, RPL21, RPL22, RPL23, RPL23A, RPL26, RPL27, RPL27A, RPL30, RPL31, RPL34, RPL35A, RPL37, RPL37A, RPL38, RPL39, RPL4, RPL5, RPL7, RPL9, RPLP0, RPLP2, RPS10, RPS11, RPS12, RPS13, RPS2, RPS20, RPS23, RPS24, RPS25, RPS27, RPS27A, RPS29, RPS4Y1, RPS7, RPS8, SLC25A5, STMN1, TKT, TTC3, UQCRB, UQCRH, VIM, YBX1

Column: 42003_2022_3753_MOESM3_ESM.xlsx-ComparisonDownRegLists-Unnamed_22
Caption: 48 hpi PR8-IAV or 72 hpi SARS-CoV-2 infected (Supplementary Fig. 4). Interferon stimulated gene **1**  Supplementary Data 1
Genes (30): BGN, CRIP2, EEF1D, EIF4EBP1, FAM89B, FIS1, FLNA, FTH1, GNB2, HSPG2, ITGB4, LGALS1, MT1X, MYL9, MZT2B, NME4, NT5DC2, PFN1, PHPT1, PLAU, PPP1R14B, RPL29, S100A2, SELENOW, SERF2, SERINC2, TAGLN, TMEM256, TUBA1A, TUBB

Column: 42003_2022_3753_MOESM3_ESM.xlsx-ComparisonDownRegLists-Unnamed_25
Caption: 48 hpi PR8-IAV or 72 hpi SARS-CoV-2 infected (Supplementary Fig. 4). Interferon stimulated gene **1**  Supplementary Data 1
Genes (23): ALDH1A1, BPIFA1, BPIFB1, CALML3, CENPF, CHST9, FABP5, FCGBP, GSTA1, IMPA2, KRT13, KRT14, KRT16, KRT4, MSMB, MT-CO2, MT-ND3, MT-ND5, MUC16, PIGR, PTPRZ1, SCGB3A1, SERPINB3

Column: 42003_2022_3753_MOESM3_ESM.xlsx-ComparisonDownRegLists-Unnamed_28
Caption: 48 hpi PR8-IAV or 72 hpi SARS-CoV-2 infected (Supplementary Fig. 4). Interferon stimulated gene **1**  Supplementary Data 1
Genes (213): ACO1, ACTA2, ACTG1, ACTN1, AHCY, ALDH7A1, AMTN, ANAPC15, ANKRD11, ANTXR1, ANXA2, APEX1, AREG, ARL3, ARL4C, ARPC1B, ARPC2, ASCC3, ATP1A1, ATP5F1A, ATP5F1B, ATP5MG, ATP5PB, BTF3, C12orf57, CALD1, CAST, CAVIN1, CBX5, CCND2, CCNI, CDK4, CDK6, CETN2, CFL1, CHCHD10, CLCA2, CLIC6, COL1A1, COL1A2, COL3A1, COL4A1, COL5A1, COL5A2, COL6A1, COL6A2, COMMD6, COX7C, COXFA4, CPD, CTSB, CYSTM1, DCBLD2, DDB1, DLG1, DST, DSTN, DUSP23, DYNC1H1, EDIL3, EEA1, EGFR, EID1, EIF3A, EIF3H, ENAH, EPAS1, EPHX1, ESYT1, F2R, FAT1, FAT2, FBXO32, FEZ1, FHL2, FILIP1L, FLRT2, FST, GALNT11, GAMT, GJA1, GJB2, GNAS, GOLGA4, GOLGB1, GOLIM4, H2AZ1, HADH, HIGD2A, HSPA8, IFI27L2, IGF2R, IKBIP, IQGAP1, ITGAE, ITGAV, ITGB6, JAG1, KDSR, KTN1, LAPTM4B, LARS1, LDHB, LGALS7B, LIMA1, LIMCH1, LPP, LSM4, LTF, MACF1, MAN1A2, MAP4, MCAM, MGAT4B, MGLL, MGP, MGST3, MICOS10, MIMS2, MMP14, MRPL51, MSN, MYADM, MYH9, MYL6, MYLK, MYO1B, MYO5A, MYOF, NDRG1, NDUFA2, NDUFS5, NOP53, NTN4, NUAK1, NUCKS1, OSBPL8, OST4, PABPC4, PALLD, PAPPA, PCYOX1, PEBP1, PHGDH, PKM, PLP2, PLXDC2, PMEPA1, PPIA, PRPF8, PTPRF, RAB32, RAI14, RBP1, RCN2, REXO2, RHOBTB3, RHOQ, RPL19, RPL22L1, RPL35, RPL36A, RPL41, RPS17, RTL8C, SCGB1A1, SELENOP, SEPTIN11, SEPTIN9, SERBP1, SERPINA3, SERPINE2, SERPINH1, SESN3, SFTPB, SH3BGRL3, SH3PXD2A, SLC25A3, SLC25A39, SLC26A2, SLC38A1, SMARCC1, SNCA, SPARC, SULF2, SVIL, SYNE2, TAX1BP3, TCEAL4, TENM2, TFRC, TLN1, TMA7, TMED9, TMSB4X, TNC, TPM1, TPM2, TPM4, TRAPPC2L, UACA, UBA52, UQCRQ, UXT, VAT1, VCAN, VEGFB, VPS13C, WDR1, XRCC5, YBX3, ZMAT3, ZYX

Column: 42003_2022_3753_MOESM3_ESM.xlsx-ComparisonDownRegLists-Unnamed_31
Caption: 48 hpi PR8-IAV or 72 hpi SARS-CoV-2 infected (Supplementary Fig. 4). Interferon stimulated gene **1**  Supplementary Data 1
Genes (65): ALKBH7, APRT, ARF5, ARHGDIB, ATP5F1D, ATP5MC1, BAD, BBLN, C19orf53, CCDC124, CCL23, CXCL6, DEFB4A, ELOB, ENG, FABP4, FAU, FKBP8, FLYWCH2, GAPDH, GPX1, GSN, GSTP1, LAMTOR1, LAMTOR4, LCN2, LSM7, METTL26, MICOS13, MRPL41, MZT2A, NAA10, NAA38, NDUFB7, NDUFS6, NDUFS7, NICOL1, POLR2I, PPP1CA, PRDX2, PRDX5, REX1BD, RHCG, RHOC, RPL28, RPS15, S100A12, S100A4, S100A6, S100A7, S100A8, S100A9, SEC61G, SLPI, SPRR3, SRM, SSR4, STUB1, TECR, TIMM13, TRIR, UQCRC1, VWF, YIF1A, ZNHIT1
